Paper: PMC5689582
Gene lists read by software from the paper's tables and supplementary files (Rummagene). Names were converted to human gene symbols, whatever the organism studied; row order is not kept.

Column: oncotarget-08-84902.nxml--Gene_Symbol
Caption: significant when over-representation analysis was undertaken on more stringent expression lists (q-value < 0.01, 8**3**)  Expression of genes involved in fatty acid metabolism and steroid biosynthesis pathways that were upregulated in the peripheral zoneFASNELOVL2SCDEBPDHCR24MSMO1FADS2DHCR7ACSL1CYP51A1ACSL3TM7SF2SC5DFDFT1SQLEACADLSOAT1LSSELOVL5ACACAACOX3ACADSBECHS1
Genes (23): MSMO1, LSS, ELOVL2, SC5D, ACADSB, CYP51A1, DHCR24, FDFT1, ACSL1, ACSL3, ACACA, SCD, EBP, ELOVL5, SOAT1, FADS2, TM7SF2, FASN, DHCR7, ACADL, ECHS1, ACOX3, SQLE
